Gene lists read by software from the paper's tables and supplementary files (Rummagene). Names were converted to human gene symbols, whatever the organism studied; row order is not kept.

Genes (7): CXCL9, CD40, VEGFA, LILRB1, GAPDH, CXCL8, IRF5
Column: mbio.01541-25-s0001.docx-0-CXCL8

Paper: PMC12607784
